Paper: PMC3123999
Source: Rummagene, which extracts columns of genes from supplementary tables. Genes are given as human symbols even where the study used another organism, and not in the table's order.

Column: v1.xml-Table_2-Gene
Genes (13): CASK, CDK16, CHST7, EFNB1, FAM156A, FUNDC1, GPR173, GPR34, KCND1, NDUFB11, PORCN, SYP, UBQLN2
